Source: Rummagene, which extracts columns of genes from supplementary tables. Genes are given as human symbols even where the study used another organism, and not in the table's order.

Genes (43): MNS1, TREX1, CSPP1, CPS1, TMIE, CYP17A1, TP53, NFU1, PC, LAMC3, RMND1, MYO15A, DNMT3A, DNAH1, APRT, CPT1A, POT1, PLOD1, RP1, ATP13A2, NAGLU, ETHE1, ALG6, SAMHD1, PTPN11, P3H1, ELP1, CTSC, AHI1, F5, DDC, DRC1, RECQL4, TTLL5, PMS2, QARS1, CACNA1G, MECP2, SLC17A5, NOTCH1, DRC2, XDH, PIGV
Column: nihms-2003533.nxml-Table_1-Gene_symbol; NIHMS2003533-supplement-MMC3.xlsx-Suppl_Table_3A-Unnamed_6

Genes (87): COL7A1, NEIL1, AIRE, VWF, IRAK1, IGLL5, TDG, KIT, AHR, C1S, CEBPA, TRPM4, APC, JAK3, FANCM, RIPK2, SLAMF8, SDHC, CD74, FOXN1, PTEN, EP300, PTPN11, HOXA9, ARG2, POT1, DROSHA, IL36R, MLH1, PDGFRA, ZP3, RBPJ, PTCH1, C5, BRCA2, SYK, GZMB, LRP1B, RECQL4, PMS2, PRF1, BLK, PTPRC, FBXW7, IL12RB1, RFX7, SUPT6H, PTCH2, IHH, SDHAF2, ALKBH5, DDX41, LPP, MSH2, GATA2, NKX2-3, CD1B, RORC, IKBKG, NOTCH1, IGHMBP2, EXO1, FCRL3, SATB1, PML, CD19, FANCI, POLR2F, HERC2, LYN, POLM, SLX4, ZEB1, BLNK, FAN1, P2RX7, STX7, DICER1, TNFRSF18, SMARCE1, TCIRG1, NF1, TMEM98, TREX1, SERPINA1, GZMM, TEP1
Column: NIHMS2003533-supplement-MMC7.xlsx-Suppl_Table_6-Unnamed_5

Genes (127): HERC2, SLC7A2, KRTAP5-5, TRIP11, COL11A1, ARID4A, EYS, FSIP2, ADAM2, HMCN1, MYH8, BLK, HYDIN, DBF4, FAN1, RAB25, MYO7A, LRP2, TBXAS1, MLH1, MED25, SULT1C4, FBN1, CC2D2B, PFKM, MYH2, TRPM4, INSRR, DYNC2H1, RYR1, COL7A1, ARG2, OTOG, KIF26B, AHCTF1, USH2A, ESYT3, PLB1, RTKN2, LACTBL1, NAGLU, RP1, MUC5B, PKD1, SLC16A8, UTP14C, NOTCH1, ANKZF1, MFSD6L, MYH7, ABTB1, ATP1A4, RDX, CUBN, BOD1L1, SACS, HTT, CFAP161, COL18A1, FGG, ADGRA2, PTCH2, COL21A1, HTN1, MKKS, CP, PCNT, ASPM, ACOT13, EXOC3L1, MC1R, SLC7A14, ERAP2, COL4A1, COL28A1, MVD, FBXL6, F2, PPM1D, TMPRSS3, LOC102724197, INPP5E, SLC11A2, GLIS2, RTEL1, RPGRIP1, ACTR8, TMEM225B, PPIC, PDE8B, RANBP2, ALOXE3, NF1, MAP3K15, SCN5A, LRTOMT, ITGB5, ZC3H18, TRUB2, KIAA2012, IGHMBP2, VWA2, KRT73, ABCD4, CDH23, LZTR1, TPTE, IKBKG, ZNF211, SLC25A45, DYSF, P3H1, SLX4, IFITM10, DMD, DTHD1, GLMN, GLDC, TSPEAR, ACE, UPB1, CYP1A1, MYH1, PLS1, ASPN, MYO1H, PRF1
Column: NIHMS2003533-supplement-MMC5.xlsx-Suppl_Table_5A-Unnamed_5

Genes (1106): PRCD, WWOX, HEATR4, CYP1B1, TIMM50, SLCO1A2, PTGIS, NR4A2, C9orf57, COL11A1, LAMA4, OR56A1, CCDC88C, RIOK1, LACTBL1, SCFD1, GP1BA, KIF7, TULP1, TMC7, SLC6A4, NTNG2, KRTAP5-5, PROKR1, COL4A4, SERPINF1, SZT2, LCE2A, BACH2, CD19, KIAA2012, ANKS6, ASRGL1, VWF, RBMS1, B3GNT3, ATP2A3, BANP, SLC6A3, SELE, NLRP2, MYO19, MC2R, TREML2, TM4SF19, CD59, RAB40C, SLC25A45, PAPPA2, FANCM, SERHL2, TRAPPC2L, FGG, AMT, CDHR3, ACOT13, CEBPA, LIPA, KRT73, SLC11A2, ATP6V0A4, MICAL2, CFAP46, ZNF211, MLKL, HRCT1, TRUB2, NAGLU, SQOR, COL7A1, COL9A2, CARS2, MYO7B, BLK, LRP1B, FOXN1, CAMSAP1, OTOG, FLAD1, MMP25, TIMM22, FECH, TRIP11, PIGQ, SLC16A1, PASK, DHTKD1, SVEP1, ATP1A4, ABHD5, MEGF9, SPTB, SLC16A8, ONECUT2, SACK1A, PDZD9, MYH1, GDF15, APOC3, NIN, PDPR, KIT, INSRR, RXRA, JAK3, SHC1, DST, WDR6, PER1, ATXN2, UTP14C, ENPP1, DSCAML1, SOBP, EN1, METAP1D, EARS2, PPIC, RUVBL2, TSEN34, HSD17B13, NPEPPS, URB1, CYP4X1, PDE1A, B4GALNT1, DNMT3B, RASL11B, VPS35L, IFT46, MYO18B, WDR73, CNTNAP1, PRAG1, RYR1, MYG1, IRAK1, HOXB2, NECTIN3, NOTCH1, ACTR8, RECQL4, DCC, EXOSC2, KPNA7, CYP27A1, MMEL1, EFHD1, UBE2U, MYOF, IFT172, CLUH, SMO, SERPINA1, TTBK2, LOC102724197, CFH, RMDN2, TF, TAS2R46, AHR, OTUD6B, AKR1D1, SRA1, SLC26A1, NOL4, SLC9A9, TRIM63, GNPTAB, DPYD, TDG, EML6, PEPD, SDHC, DNAH8, TOP6BL, CIT, ANXA6, FBN1, TAF15, CCDC78, AIRE, NBEAL2, NRP2, LMNTD2, ZNF658, UBA5, KISS1R, MYH2, SLC25A2, IFITM10, ADCY7, GCM2, SLC6A20, MVD, IFRD2, D2HGDH, SF3B4, AP3M1, ABCA13, GFPT1, RCCD1, SQSTM1, NR3C1, IGHMBP2, COL4A1, WRNIP1, HK3, DGKZ, KRT15, UMODL1, MYOM1, ACP7, CD1B, ATP13A5, POLR2F, ZNF519, HMCN1, CELSR1, MKKS, ACADL, HAGH, FAT3, IFT122, KLHL7, CFAP99, RERE, MSR1, KCNK6, SERPINA9, TIAM2, SLC5A3, TENM4, IRAG1, P2RX7, KRTAP21-1, HADHB, SPANXN2, MLH1, TRIM32, TEFM, ACVRL1, SH2D7, TNK2, LPP, F2, BIN2, MTMR4, ST3GAL5, ZCRB1, GPR151, DNAH5, SLC16A11, ZNF83, MYH8, ESYT3, RORC, PLOD2, NDST4, GTF2E2, IQCJ, PASD1, APRT, SCARF2, ATG4D, PRMT2IP, DHDDS, PTPN7, NEIL1, SYK, MRNIP, SH3TC2, LTK, OXA1L, SHROOM4, WDR90, EXOC3L1, ABCD4, YIF1A, TRPM1, COL28A1, COL16A1, CAPNS2, CC2D1A, CAT, TRAPPC13, PDGFRA, SMARCE1, MEX3D, ADGRA2, SLC5A2, FAP, BRCA2, KIAA1549, ARHGEF6, ACE, FLNB, CRMP1, KCNJ2, FGD6, CLASRP, GZMM, MYOT, GATA2, MDP1, NIPSNAP3A, LMNA, SYNE2, HYCC1, MYH3, BUD23, CRACR2B, CXCL6, SEPTIN9, TDRD3, PROC, UXS1, GRID1, LMBR1, CATSPERQ, HEATR6, SPATA31C2, SDHAF2, OR8J1, LRRCC1, HELZ, FRAS1, PDIA2, EXTL1, GJA1, MCPH1, GNAI3, TMEM184A, TSPAN9, TRPA1, SPAST, PKD2L2, TEC, HERC2, A4GNT, CRAMP1, TMC6, CAMSAP2, ACAA2, TMEM98, FOXP2, MYO15A, ARG2, ALOXE3, MEGF6, ARHGDIG, TNFRSF18, NEK1, FNDC8, BCO2, DAG1, PCARE, PTPRC, MTHFR, PTPN11, ZNF229, DBF4, VWA2, NOM1, DYNC2H1, FAM227A, RBPJ, PNPLA2, ECT2L, POGLUT2, ALKBH8, MPRIP, ANKRD18A, ZBTB11, PLA2G2F, OCM, EMC1, EVC, WASHC4, EMX2, POLR3A, CLCC1, RTKN2, GBGT1, MYH13, APOL6, SCN4A, IFNGR1, SNED1, CCDC40, C16orf89, LPIN3, CELSR2, PRF1, MAJIN, RAB3GAP2, RPUSD1, PIWIL1, GLIS2, PLCB1, PCNT, SIX5, PSMB4, ABTB1, PIPOX, FCF1, TRMT2A, UPF3A, PPM1D, ELMO3, GBF1, ACVR2B, DPEP2, GPRC5D, TMPRSS3, NAPG, MYLK, CAPN2, ABAT, GLDC, SDF4, ADAMTS14, SLC45A2, DGKH, EP400, TRIM50, MYBPC3, KANK1, IFT27, PTCH2, ADCY6, HRG, FBXW7, CCDC180, RLBP1, SPOUT1, ARHGAP11B, PTCH1, ACVR1C, NARS1, TSPEAR, POTEJ, ITSN2, RIPK2, C1S, TBC1D26, APP, ITGA2, ATN1, ZNF790, TEP1, CYP4A11, RPEL1, DNAH1, STX11, OR10Q1, TTR, DNAH3, NDUFA12, CLEC1B, NLRP14, SLC5A1, PIEZO1, MOCS1, GZMB, GUSB, CDH23, ZNF677, NOX1, OTOGL, ATF4, RAB25, KIF21A, ZNF584, CFAP57, UGGT2, SLX4, MUC5B, GSG1, TMEM237, NF1, GOLGA6C, CYP11A1, GNB4, EP300, ANKZF1, BTNL8, AFG2A, TUBA3E, KCNN3, CABYR, FRMD5, PCDHGA11, FBRS, PLCH2, HBE1, COL18A1, BAG5, MSH4, MRPL39, IL12RB1, RANBP2, EXD1, SUMF1, SKIDA1, EFCAB8, ABCC5, TRAP1, SLC12A1, FANCI, MYO1E, SATB1, ADAM2, CDCP2, GUCA1C, LRAT, DEPDC1B, SCYL1, IQCE, PLD1, ANKRD33, MUSK, GCKR, FCRL5, POLM, IL17RB, IGLL5, ALDH16A1, NEK9, CFAP161, GPR152, RASGRF2, P2RX1, CRAT, KDR, SH3BP2, GEMIN2, GNAT2, CCDC87, POU5F2, CCDC136, LUZP4, TGFB3, OR14K1, SIM1, CYP1A1, ASPM, ADAMTS10, COQ8A, NEXN, GRM6, NUS1, MNS1, ANO10, ABCC8, CHAT, ZNF845, CHD6, MAP1LC3A, NSD1, CTAGE6, GOT1, CLDN4, CACNA1F, CAPN3, CORO2A, ALG12, PDE8B, LRP3, CYP24A1, CPS1, CFAP54, ADGRV1, SIGLEC16, CA4, SCAF1, CCDC172, GOLGA6L2, SH3RF2, HOXA9, RYR2, FBXL4, KATNA1, MYBPHL, FBP2, TTLL5, PORCN, CSF3R, APOH, SULT1C4, LYN, ALDH18A1, FAM131B, CFAP157, CFTR, CLCN2, LDLRAP1, LAMA3, DNASE1L1, AIFM1, SI, KCNH4, DPH1, OR6F1, CEP250, RDX, ADAR, TCAF1, SLC7A2, ZNF215, P3H1, NEFM, DDX24, SLC25A47, KYNU, GHRHR, TMEM186, DYSF, PMS2, TPH1, DICER1, RIPOR3, POLG, MROH2B, TSPYL2, SEC63, MC1R, LY6E, ADGRE1, GNAT1, CNGA4, FLVCR2, IFIT5, ATP6V0A1, KRT4, STAC, TCIRG1, FBLN2, NECTIN1, MPP3, SNUPN, ABCA12, TWNK, PKD2L1, GORAB, SEC24D, GLMP, AOX1, EID3, ARID4A, IFIH1, CFP, ARRDC2, TBXAS1, KRT222, CACNA1H, NTRK3, SLITRK1, FAT2, ADAMTS17, ERBIN, LRP5, DDX41, HMBOX1, MTO1, PSME2, NOTUM, TWF1, NEB, GPRC5A, WNT8B, ALDH3A1, SLC25A25, NDUFA11, ABCC3, AJAP1, LZTR1, GDPD4, RAVER2, ZNF513, AAAS, MZT2A, BOD1L1, ROR2, AMPD1, STARD9, AHCY, ACAD9, PIGB, FAN1, HTN1, SFI1, POMC, IGSF10, TUT7, FSIP2, ZEB1, C5, SPO11, SERPINA7, HK1, LDB3, CASP6, TREX2, MOCS2, SLCO4C1, ZFHX2, PADI3, FGD4, FYB2, CAPN10, ALS2CL, RLIM, CACNA1I, PAH, ZNF772, CASP14, NFU1, A4GALT, NDUFA8, CLVS1, HADHA, PKD1, RFX7, PKHD1L1, BSCL2, LRTOMT, EPB42, TGM1, RPIA, SCAF11, RGS11, FRZB, HTRA4, LRRC20, GANAB, TALDO1, ERLIN1, TASP1, PSAT1, GLMN, RP1, INPP5E, MAPKAPK2, SLC17A5, LYPD3, PTGER1, SLC27A3, DHRS1, AGBL1, TOP2B, GTF2F1, ACTG1, GSTA4, ACSF3, TMEM225B, ARHGEF26, INSR, TRNT1, OR8K1, MKS1, CERKL, HKDC1, PCNP, EXOSC1, CC2D2B, DMD, AHCTF1, HDAC5, GEMIN5, TREX1, FBH1, NKX2-3, EXO1, FKBP10, SDK2, DISP2, FFAR4, SNAPC2, SUPT6H, ENTPD2, POMGNT2, APC, LRRC42, THSD4, SC5D, CC2D2A, ZNF142, FASN, DEFB110, TRIM62, RGR, PIEZO2, EYS, TMED3, ZMYND10, USH2A, PIP4K2B, MYH7, MAK, MTIF2, CACNG3, FAM13A, AKAP9, DGKQ, ECH1, KLK2, BCO1, TRPV1, SRRT, ZNF780B, MRGPRD, TTC21B, TDRD6, BRAT1, SPAG16, CP, DHX8, SLAMF8, ITGB4, ALDH4A1, BBS12, ABCA7, NRXN1, PEX26, SLC26A4, CASKIN2, URB2, RANGRF, RAI1, GALNS, KCNT1, LRP2, GRAMD2B, KRT6A, CAPN9, MAP3K15, MYO1H, EHBP1L1, TSNAXIP1, MSH2, TPTE, KRT76, TTC6, PTH, DDX50, ABCD2, FAM219B, PTEN, BLNK, LRTM1, ITGB2, COL9A1, P2RY13, LAMC1, UNC93A, ZNF669, SLC26A5, PROS1, CYP17A1, PRR23B, CCDC120, MYH4, POPDC2, SPTBN5, ROM1, DNAJC10, RAI14, ZNF433, KLHL41, CCAR1, HYDIN, KCNQ3, PFKM, BCKDHA, TGM6, DHODH, ITPR3, FARS2, TRPM4, SH3TC1, KANK4, SMTNL2, CPLANE1, CUBN, TLN2, OXR1, MYO7A, TMPRSS15, GOLGB1, RPGRIP1, OBSCN, GCH1, ALKBH5, SVOPL, PRPF31, SLC1A3, APOB, SCN5A, RXYLT1, SLC7A3, ARHGAP24, CEL, DNER, SLC4A4, CSF1R, ZC3H18, STX7, SEC23A, RMDN1, LAYN, HERC1, KIF1C, BMPR1B, ASPSCR1, ZP3, FCRL3, SEMA3A, MED25, CACNA1G, SLC24A1, CCDC170, PKD1L2, NPHS2, OPRM1, SLC2A4, ZNF469, IGSF1, PTPN21, PSG4, ARHGEF10, ALDH5A1, ADAMTSL4, SUN1, LAMB3, ADGRF3, CES5A, CCT7, SORCS2, ALPL, AP5Z1, BIRC6, RAB40A, NAGA, DRC1, HIP1R, FBXL6, FGB, TMPRSS6, ABCB4, TJAP1, RFX8, HOXB13, KIF18B, MAD1L1, SIN3B, TMC2, HSPB3, CCDC27, EPS8L3, GBE1, TMEM52, ETHE1, SLC6A19, CNGA2, SOSTDC1, SPG7, ING3, ACSM2A, ECI2, CCZ1B, COL21A1, NECTIN4, WDR76, SLC7A14, ADAMTS20, MECR, THSD7A, SSR4, PELP1, PLS1, KIF26B, KIF17, POT1, WDR11, DYM, FLNC, HBD, PDE6B, WDR24, ASPN, PXK, DRC3, WNK1, ZNF688, SMPD1, IL2RG, SFXN2, MYH15, RAB23, ABCC12, DCP1A, HTT, CTNNA1, IDH1, ACSM3, DTHD1, MTMR2, PLEC, NEK4, NPHP3, HOGA1, SLC49A3, DNTTIP2, STX17, SLC29A4, SULT1A2, ISX, ITGB5, TEX52, TMPRSS12, SYT3, LY96, FIBCD1, COL6A2, COQ6, FGF11, CPXM1, IL36R, PML, SYCE1L, MGAT4D, MAZ, MFSD6L, TCAF2, CLEC11A, FAM9B, ZNF587, GAS2L3, TMEM192, GFAP, ZCCHC4, PIGN, PRODH2, RASL10A, DAP, SUMO4, LMNTD1, CD74, DROSHA, FMNL2, C4orf54, PDE3A, MAP2K2, PLB1, VCAN, ERAP2, CYP7B1, OR52L1, CCT6B, IKBKG, SACS, ANKRD36, TGFB1I1, TTPA, DRC5, UBA7, MTRR, CBY3, GOT2, TBC1D12, ACADVL, ROBO2, CRISP1, IRAK4, DENND2D, ZFHX3, TEX9, HYAL1, GALNT11, LDHB, PYROXD1, CFAP43, SPECC1, CCDC22, FOXD3, ASB11, PCYT1A, CHST11, KLRG1, DYNC2I1, DGKG, TCOF1, YIPF7, ZNF572, FBN3, LAMA1, CROT, FAM20C, ADAMTSL2, IHH, AGT, SRRM2, RTEL1, GRIA3, UPB1
Column: NIHMS2003533-supplement-MMC4.xlsx-Supplementary_Table_4-Unnamed_5

Genes (29): TOGARAM2, ATXN2L, TTC23, SEPTIN10, AMN, ZNF799, SLC71A2, MPDZ, CLDN4, CP, CEP120, SYT14, TIGD4, COL3A1, TMCC3, BOC, MTCL3, SHROOM4, TMEM63A, PTPRK, ARRDC5, TRPM2, ITGA1, CASR, PTPDC1, TOPBP1, FLT3LG, PDGFB, FKBP10
Column: NIHMS2003533-supplement-MMC8.xlsx-Supplementary_Table_7A-Unnamed_5

Genes (1159): H2AX, WNT3A, CREBBP, JAK2, BRCC3, CD2, NTHL1, ALKBH2, POLB, IL13RA2, TAC1, FGF10, HLA-E, IFNA8, HLA-DRB1, RUNX1, USP1, JAG1, INPP5D, XCL1, PRDX2, MYC, PRKCQ, NTRK1, KIR2DL4, YES1, EGLN1, CD81, TRAF3IP2, COMMD3-BMI1, IHH, ADAM8, HMGB3, COPS6, TUBB4B, C3, PYCARD, ADA, SLC39A10, MAP3K7, IFNG, FGF4, CD1E, LOXL3, ULBP2, SLAMF1, CCND3, IL12RB1, SOCS3, DDB2, XRCC1, HLA-DPB1, C1QA, STAT6, C5, CHD2, CD83, CIITA, GJB2, ST3GAL1, BTN2A2, CETN2, HDAC9, CD38, BLM, SOX4, RAD50, SYK, PGLYRP2, CD3D, ALKBH5, PRDM1, HLA-DPA1, TNFSF9, EXO1, CDC73, RAC1, TXLNA, UBE2L6, PPIE, SDHC, LPXN, XPC, RFC3, GSK3B, HOXC13, DCLRE1A, CDK7, PDCD1, NKAP, ADAM17, BMPR1A, CCND1, ZBTB7B, GZMM, IRS2, PAXIP1, C4B, ZNF335, EFNB3, FANCB, RHOH, BTG2, IL24, AQR, COPS5, IFNB1, ARG2, CD276, FZD1, OGG1, TLR9, ERCC2, DUSP10, IRAK1, SERPINB4, CDH17, MXI1, PALB2, RBBP8, TNFRSF13B, GFER, KMT2C, SMUG1, CAMK2D, USP45, NCSTN, PLA2G2D, IFNA5, RORC, ACTA2, WNT5A, ERCC1, WAS, NFATC1, NFKBIA, ZFPM1, IL7, LCK, IL36B, PTPRJ, ZMYM3, B2M, ASCC1, FOSB, FANCG, NCOA1, HRAS, RFTN1, TLR8, CADM1, KMT5C, PCID2, FANCA, MBL2, BLOC1S3, RBPJ, AHR, CENPS, LEPR, IL18, IGF2, TRAF2, SOCS2, REV3L, SIX3, RAD51D, TRPM6, IL18R1, RAET1E, MALT1, WNT4, DLL4, LAG3, C8G, FYN, CD79A, RAD52, KLRF2, ARG1, DENND1B, RFNG, SUFU, CD28, EGR1, BIRC3, CDH1, TNFSF13, PRDX1, C4BPB, SLC22A13, PIK3R1, VNN1, ERCC6, PMS1, TFRC, RC3H1, TREX1, CXCL9, SLAMF8, SF3B1, MICB, IKZF3, FOXJ1, IL4R, GIMAP8, RAB27A, KMT2D, ZAP70, FARP2, RAG1, SMAD4, FBXO7, CYLD, ASCC2, CD8A, IL2RA, PIK3CA, TNFSF11, SP3, BCL11B, PMS2, POLL, FOXP1, TCF3, DIS3L2, IL1R1, UNC13D, BTN3A2, SP140, H1-4, TCIRG1, NLRP3, MYD88, ID2, IL1R2, ITGA4, EXT2, POLQ, CYRIB, ITFG2, SRF, VPREB1, FAAP100, ATM, RASGRF1, SHH, BCL6, TSC1, CD1A, MSH2, IFNL1, MNX1, BTG3, FANCC, RECQL4, BCOR, CDKN1C, PGLYRP3, CSNK1E, IFNA7, INHA, LAMP1, IFNA21, DNAJA3, DCAF1, CR1, CD1C, HLA-DMB, COPS8, ALK, HOXA11, JAG2, RFC1, C7, PRKAR1A, NKX2-3, UBE2V2, CARD9, KLRK1, XPO1, TRRAP, CSK, RASAL3, SHLD1, GATA1, BRAF, HPRT1, HMGB2, RUNX2, GPS1, HBS1L, SLA2, CCR9, IRF4, RELB, NRAS, BIRC7, WRN, XRCC5, HOXD11, IFNA14, PCK1, CDK4, KAT2A, RIF1, FANCL, SEMA4A, POU1F1, LTA, IL23R, CD244, ISY1, CD19, UIMC1, GAS6, IRAK2, SOD1, NECTIN2, IKZF1, TERT, KDM5D, HHEX, IL9, HMGN1, CD160, GPHRA, POLR2G, AP3D1, SRY, CAMK4, SP110, IL10, C1QC, LFNG, SAMHD1, PTPN6, TRAF3, PDPK1, POLR2D, BAP1, KIT, JMJD6, PRPF19, EME1, CLNK, FZD5, IL13, SIRPB1, STAT1, GTF2H4, CDX4, POLR2H, HHLA2, UBE2N, DDX41, CD40, MAFB, TNFAIP3, ERCC8, SLC25A13, PSEN2, ITK, PTK2B, THY1, NCK1, HPX, CDKN1B, FCGR3A, KAT5, PTCH1, BAD, MIB1, TSC22D3, BMF, IL6ST, ABRAXAS1, UVSSA, PRKD2, PARP3, DPP4, PSAP, MNAT1, STAT5A, TYROBP, RABL3, KLF2, BCL11A, GPHRB, ZFP36L2, CCL2, PELI1, KLRD1, CLCF1, RPS3, ANXA1, PTGER4, CXCL13, GNA13, TRPM4, GRAMD1B, TGFBR1, FCGR2B, SLC15A4, TYRO3, ARL8B, MED12, SHLD3, ZEB1, POLR2J, KDELR1, CSF2RB, UFD1, GATA3, LRP1B, FCER2, PREX1, LYL1, DLL1, NRARP, MASP2, IL9R, CRP, BCL2L11, PRRT1, ZBTB16, CXCR6, ICOSLG, RARG, DCP1B, KIR3DL1, TP73, CEBPG, ATP23, TNFSF13B, IRAG2, MYB, OAS3, NFATC2, IGF1R, NFKBIE, TET2, IL7R, AGER, TOX, SART1, CD6, C1RL, IRF6, RNF41, IL23A, COPS7B, RNF111, GON4L, UROD, HCK, LTB, CRTAM, POLI, S100A8, NCKAP1L, SLX1A, BABAM2, SUSD4, IRF1, EFNA1, MUTYH, IL1A, BATF, LYN, GZMB, ENTPD7, KLRC1, PIM1, MAPK3, CD96, IFNK, BLK, SYVN1, EXT1, RAD51, MPL, FANCD2, PRMT6, ZEB2, TAL1, LGALS14, PTCH2, NEIL1, BMP5, SLC46A2, XRCC4, IL20RB, IL15, EMP2, EZH2, TBL1XR1, CXCR4, ZP4, UBB, PPP3CB, NFKBIB, VAV1, TP53BP1, NF2, CASP10, SDHD, TNFRSF1A, MGME1, ABCB11, FCRL3, MRE11, PSMB11, GFI1, RHBDF2, IFNA6, CMTM7, CHEK2, TMIGD2, BARD1, RIPK2, PCLAF, MET, IFNA4, POU2AF1, LILRB4, SLC38A1, FNIP1, STX7, CD79B, FADD, RFC4, REL, EFNB2, CD1D, SERPINB9, RARA, RNF19B, PRKDC, STOML2, ASCC3, GNAS, GTF2H1, POLR2A, NFKB2, IL11, PAX1, MAD2L2, IL6, SDHB, TNFSF8, PGLYRP1, BTK, UNG, IRF7, AP1G1, POLR2K, PRKCD, NOTCH4, PTEN, IL27RA, RHOA, IGH, ODF1, POLK, NKX3-2, TICAM1, ABL1, DTX2, IL36R, C4A, CDK1, RPS27A, BAK1, CLC, IL21, DCLRE1C, DOCK11, DDB1, RPA3, GPS2, EXOSC3, TNFSF18, BCL2, CEBPA, PDCD1LG2, WNT2, GADD45A, COL7A1, HSH2D, HELLS, C1QBP, NOS2, CD226, EP300, PHOX2B, MYO1G, MTOR, SDHAF2, CBFB, GPAM, TLR4, CD320, ATAD5, ULBP1, C2, MYNN, SOX12, PIK3CD, VAV3, CD180, IGL, XRCC3, MFNG, RPA1, POLR2L, TMEM98, PDGFRA, EBI3, CYP26B1, APLF, GTF2H2, POT1, EGFR, MMS19, PARP1, GNL1, PAK3, KIF5B, CENPX, IGLL5, THEMIS, DDX3X, PTPN11, HUS1, SMARCB1, RPLP1, GLI2, NEIL2, IL5, PLCG2, MPG, SPTA1, CD80, SUMO1, POLD4, CUL4B, PARP2, PLCL2, TMEM131L, SDHA, MR1, JAK3, SIRPG, SRC, NFKB1, FZD9, CLEC12B, PIAS4, CAV1, IFNW1, KLHL6, AICDA, IPCEF1, NSD2, TESPA1, DICER1, BCL3, PTCRA, FLT3, FEN1, POLD3, MGMT, NCR1, SH2D1A, TCF7, ARRB2, DKK4, BTNL2, CBX5, PAK1, ZFP36, TRIM25, SHLD2, EGR3, EOMES, LGALS16, MDK, CD24, PTPN22, STAT5B, FANCE, MIF, HLA-DQB1, IL40, DKC1, PVR, IDO1, CD274, ICAM1, LY6D, HLX, UBE2V1, CCNB1, IL1B, COPS7A, CLU, BRCA1, LIG3, AKT1, LGALS1, SLAMF6, APCS, C11orf21, PIK3CG, ATP7A, NOC2L, NOTCH2, SCART1, MAP3K8, RFC2, CORO1A, LMBR1L, PSEN1, IL21R, RC3H2, LILRB2, SH3RF1, AZGP1, EXOC2, WDR48, RAET1G, LGALS13, TNFRSF13C, EGLN3, FAH, SPRTN, RPS6, BCL10, DTX1, NHEJ1, AURKB, LIG1, POLD1, HOXA4, ATRIP, VAMP2, CD3G, IRF8, TNFRSF18, POU2F1, DVL3, SMC1A, POLR2F, FTO, ZC3H8, ATP11C, FLCN, CXCL12, DOCK8, TSC2, XPA, EXOSC6, S100A9, GPR183, CCND2, ZBTB1, DROSHA, TMEM127, CD55, ZC3H12A, SERPING1, DUSP22, FCER1G, MMP14, PAX5, SWAP70, ZMIZ1, C8B, PKNOX1, PLEKHM2, CRACR2A, FLT3LG, ITPKB, SASH3, CRK, RASGRP1, NOD2, TRAF4, DNAJB9, BTN3A3, METTL3, MAX, GBA1, MAF, RPA2, POLN, ARID5A, H3-4, CXCR5, CR2, SPI1, FZD7, LRRC8A, IFNA16, LIG4, HLA-DRA, ITGB1, IGLL1, AP3B1, ERCC3, LEP, POU2F2, CLEC4G, HLA-C, MMP13, RET, BRCA2, BABAM1, IL4, NFKBIZ, PTPRC, TLX1, ZP3, UBC, TGFB1, IL2, ARID1B, CLEC4D, SBDS, SH3KBP1, TPD52, FBXW7, HOXA7, HLA-F, HAVCR2, C9, RCHY1, FBXO38, FZD6, ERCC5, FANCM, FAAP24, LPP, C6orf15, RAD54L, EPO, RSAD2, HLA-G, GATA6, PRKCZ, HMBS, LILRB1, POLE, HLA-DRB5, CD3E, HSPD1, BTLA, NOTCH1, IFNE, SUPT6H, RB1, CLEC4E, MEN1, RAG2, HIF1A, GLI3, MDC1, APBB1IP, RAD51B, TEP1, STAT3, IRF2BP2, ONECUT1, BAX, ITM2A, PML, ITGAL, PCNA, ZBTB7A, SOCS1, SH2D1B, CD70, CCL5, RORA, HSPH1, LEF1, MERTK, PMAIP1, CD1B, NFAM1, POLD2, BMP4, REV1, SLC30A9, P2RX7, POU2AF2, PTGS2, KDM6A, STK11, USP10, CHD7, CR1L, CD74, USP43, FCGR1A, COPS3, IKBKG, GATA2, ID3, CDKN2A, MEF2C, TIRAP, PAK2, TRAF6, CCNH, EFNB1, EIF2AK4, HDAC4, ATR, AIRE, CTSH, POLE2, TNFRSF4, SATB1, CD86, SMARCE1, ITGAM, C4BPA, FUT7, LMO1, USP7, SOX13, LGALS9, LY6H, LMO2, CCL3, SIRPA, IFNA10, NCR3, TREM2, PIP, NPLOC4, KLRC2, IGHMBP2, CUL4A, FCGR2A, SFRP1, HLA-B, SLX4, TNIP2, MSH3, FH, FASLG, IFNA13, ADGRG3, LY9, NOTCH3, PATZ1, ETS1, VCAM1, CHRNB2, CD40LG, C8A, BLNK, CDKN1A, SERPINA1, CCDC88B, TP53, UBA52, AXIN2, ALKBH3, CCR2, F2RL1, FAN1, NCAPH2, RIPK1, C6, PRELID1, ELANE, IFNA2, KRAS, SOCS5, FOXP3, PNP, RUNX3, IFNA17, VSIR, PIK3R6, GADD45B, WNT1, IDH2, CHEK1, BST1, POLR2I, CASP8, WT1, CTSL, KLF6, HMGB1, POLR2E, XRCC6, POLR2C, TDG, TNFRSF1B, RAD51C, COPS4, UBE2T, VWF, PTPN13, NKG7, POLM, NBN, KMT5B, GTF2H3, SMAD7, CBL, CLEC7A, FGL2, ERCC4, CDK6, XBP1, GTF2H5, POLR2B, HOXA9, HFE, CEACAM1, SLC7A1, KDM2B, RBX1, IL4I1, HLA-A, FBXO6, EBF1, PRF1, DOCK10, LYST, AXL, FZD8, NDFIP1, C1S, XAB2, ATG5, CD209, CD46, MTAP, EGR2, BUB1B, SLAMF7, NCK2, SOS1, XIAP, SMARCA4, ULBP3, POLH, CD27, FOXN1, SELENOK, CTNNB1, RAD23B, APEX1, CDK2, FLOT2, TENT5C, MAFK, ATXN3, DOCK2, RIPK3, TNF, ZNF830, CTLA4, MSH6, IL12B, GRAP2, IL6R, CLEC2A, PPP2R3C, IGFBP2, CD47, BRIP1, ZNF683, SPN, SPIB, CIB1, KAT7, CCL19, ARID1A, HES3, MBD1, TNFSF14, ACOXL, FAAP20, GAPT, ERBB2, HERC2, PRSS1, DVL2, HAS1, VAMP7, MS4A1, SPINK5, ISG15, SLC11A1, CLPTM1, CCR7, IFNA1, HDAC6, CEBPB, TNFRSF14, APC, VTCN1, IL12A, DVL1, CFI, MEF2B, FANCF, GRB2, FANCI, MICA, KLRC4-KLRK1, RNF168, TCL1A, TUSC2, TCEA1, INHBA, CCR6, MLH1, RFX7, MUS81, HMCES, CCNB2, ZFP36L1, PRR7, VCP, CDC42, NF1, MBD4, THOC1, TBX21, CTSC, CCL21, TGFBR2, CHD1L, ORMDL3, KLRC3, CARD11, NFKBID, HDAC1, RNF8, LGALS3, LCP1, COPS2, GPC3, FAS, TNFSF4, AIF1, RFC5, HES1, VHL
Column: NIHMS2003533-supplement-MMC2.xlsx-Suppl_Table_2-Supplementary_Table_2_Biologically_plausable_genes_Abbreviation_LPD_-_lymphoproliferative_disorders

Paper: PMC11258892 (part 1 of 2)
